Source: Rummagene, which extracts columns of genes from supplementary tables. Genes are given as human symbols even where the study used another organism, and not in the table's order.

Genes (5): YY1, BMP4, GDF2, BMP2, BMP6
Column: 41598_2020_77568_MOESM1_ESM.docx-0-Gene
Caption: Supplementary Information 1

Paper: PMC7686504
